Paper: PMC3116658
Gene lists read by software from the paper's tables and supplementary files (Rummagene). Names were converted to human gene symbols, whatever the organism studied; row order is not kept.

Column: v1.xml-Table_1-gene
Genes (42): ACO2, ANXA5, ATP5F1A, ATP5F1B, CCT2, CCT5, CFL1, CKMT1B, CLTA, DLD, DNM1, EIF5A, ELOB, ERP29, GET3, GNAO1, GNB1, HSPA5, HSPB1, IDH3A, NAPA, NDRG2, NDUFS1, NDUFS3, NDUFV2, NSF, OGDH, PDHB, PDHX, PURA, RPSA, STRAP, TPM3, TUBA1B, TUBA1C, TUBB4B, TUFM, UQCRC1, UQCRH, USP5, VCP, VDAC2

Column: v1.xml-Table_2-gene
Genes (43): ACO1, ACO2, AKR1A1, ALDH4A1, ALDOC, APEH, ARHGDIA, BCAT1, CALB2, CFL2, CLIC4, DDAH1, DPYSL2, DPYSL3, DPYSL5, ENO2, GALK2, GLO1, GNAO1, GSTM2, HDHD2, HIBADH, HPRT1, HSPA4, HSPA8, LDHB, MDH1, PCMT1, PDCD5, PDXP, PEA15, PFN2, PIR, PPIA, PRDX2, PSMD14, PYGB, SERPINB1, SNCG, TKT, TPI1, UCHL1, YWHAG

Column: v1.xml-Table_3-gene
Genes (32): ACO1, ALDOC, ANXA5, ARHGDIA, ATP5F1A, BCAT1, CALB2, CCT2, CKMT1B, CLIC4, CLTA, DPYSL3, DPYSL5, EIF5A, ERP29, GLO1, GNAO1, HSPB1, NDRG2, NDUFS1, NDUFV2, NSF, PEA15, PFN2, PIR, PYGB, SERPINB1, SNCG, UCHL1, UQCRH, VDAC2, YWHAG

Column: v1.xml-Table_5-higher_in_early_torpor
Genes (31): ACO2, ANXA5, ATP5F1A, CCT2, CCT5, CFL1, DNM1, EIF5A, ELOB, ERP29, GET3, GNB1, HSPA5, HSPB1, IDH3A, NDUFS1, NDUFS3, NDUFV2, PDHB, PDHX, RPSA, STRAP, TPM3, TUBA1C, TUBB4B, TUFM, UQCRC1, UQCRH, USP5, VCP, VDAC2

Column: v1.xml-Table_5-higher_in_summer_active
Genes (31): ACO1, AKR1A1, ALDH4A1, APEH, ARHGDIA, BCAT1, CALB2, CFL2, CLIC4, DDAH1, DPYSL5, ENO2, GALK2, GLO1, GNAO1, GSTM2, HDHD2, HIBADH, HPRT1, HSPA8, PCMT1, PDCD5, PEA15, PFN2, PIR, PRDX2, PSMD14, PYGB, SERPINB1, TPI1, UCHL1
